Paper: PMC12123042
Gene lists read by software from the paper's tables and supplementary files (Rummagene). Names were converted to human gene symbols, whatever the organism studied; row order is not kept.

Column: 12672_2025_2693_MOESM1_ESM.docx-1-GENE
Genes (78): LRPPRC, FTO, NSUN7, UHRF2, PRRC2A, YTHDC2, MBD1, DNMT3B, DNMT1, ZC3H13, ALYREF, RBMX, NSUN2, EIF3H, CBLL1, YTHDF1, UNG, XRN1, MECP2, METTL14, ALKBH3, NSUN4, YTHDF3, IGF2BP2, HNRNPA2B1, EIF3A, MBD2, TRMT61B, VIRMA, ZBTB33, SMUG1, NSUN6, EIF3B, ZBTB4, MBD4, FMR1, SRSF3, PCIF1, ALKBH5, METTL16, RNMT, TRMT61A, NSUN3, TET1, SETD2, TRMT6, UHRF1, SRSF10, NUDT21, TET2, METTL3, TDG, CPSF6, YBX1, NTHL1, TRMT10C, IGF2BP1, ZCCHC4, RBM15, YTHDC1, IGF2BP3, WTAP, BUD23, YTHDF2, TRDMT1, DNMT3A, TET3, ALKBH1, TRMT112, WDR4, METTL1, RBM15B, NSUN5, NOP2, NXF1, NEIL1, HNRNPC, MBD3

Column: 12672_2025_2693_MOESM1_ESM.docx-3-RNA
Genes (15): SRSF10, EIF3H, NXF1, RBM15, IGF2BP1, EIF3B, IGF2BP3, NTHL1, ALYREF, UHRF1, NSUN2, DNMT3B, NEIL1, METTL3, HNRNPA2B1
